Paper: PMC8269160
Gene lists read by software from the paper's tables and supplementary files (Rummagene). Names were converted to human gene symbols, whatever the organism studied; row order is not kept.

Column: fcell-09-706129.nxml--Gene
Caption: on 12p13.2, while VPREB1 was the only gene on 22q11.22 as listed in the **Table 5**  Most frequently deleted genes in ADAM6 homozygous deletion (ADAM6:HOMDEL) versus ADAM6 wild-type (WT:ADAM6) patientsADAM6FAM30ALINC00226LINC00221VPREB1PRSS1PRSS2BCL2L14LRP6ETV6
Genes (6): BCL2L14, ETV6, LRP6, PRSS1, PRSS2, VPREB1
